Paper: PMC6287763
Source: Rummagene, which extracts columns of genes from supplementary tables. Genes are given as human symbols even where the study used another organism, and not in the table's order.

Column: NIHMS953431-supplement-Table_S6.xls-Sheet1-Table_S6_Clinvar_Variants_used_to_assess_non-BRCA_prediction_accuracy
Caption: it should be noted that when applied to genes other than BRCA1 and BRCA2 (**Table S6**)
Genes (77): ABCD1 ADGRV1 AFF2 APC ASPA ATM ATP7B BARD1 BMPR1A BRIP1 CACNA1C CACNB4 CAPN3 CASQ2 CDH1 CFTR CHEK2 CNTNAP2 DMD EFHC1 EHMT1 FBN1 FH GALT GJB2 GRIN2A HCN4 LAMA4 LDB3 LITAF MAGI2 MECP2 MED12 MEN1 MLH1 MRE11 MSH2 MSH6 MUTYH MYO7A MYOZ2 NBN NEB NPC1 NRXN1 NSD1 OCA2 PALB2 PIGL PIK3R1 PMS2 PNKP POLG POMT1 PRKAG2 PTEN RAD50 RAD51C RAD51D RELN RYR1 RYR2 SCN2A SGCB SGCD SRPX2 TBC1D24 TGFBR1 TGFBR2 TMPRSS3 TOE1 TP53 TTN USH2A VPS13B WFS1 WHRN
